Gene lists read by software from the paper's tables and supplementary files (Rummagene). Names were converted to human gene symbols, whatever the organism studied; row order is not kept.

Genes (6): CD14 CD163 CD4 MRC1 NCAM1 PTPRC
Column: main.nxml-Table_3-Antibody_target

Paper: PMC11109877
